Paper: PMC11281282
Gene lists read by software from the paper's tables and supplementary files (Rummagene). Names were converted to human gene symbols, whatever the organism studied; row order is not kept.

Column: tomography-10-00083.nxml-Table_2-Description
Genes (18): LAMA4, FAP, PDGFRB, HABP2, HHIPL1, FNDC1, LAMB4, EGFLAM, THY1, LRRC15, ITGA8, LAMA1, ACAN, COL1A2, LAMB3, LAMB1, LAMC2, NID2

Column: tomography-10-00083.nxml-Table_3-Description
Genes (17): CD274, PTGDR2, CD3D, IL10, VTCN1, PDCD1, IL2RA, IL2RB, ITGAE, CD38, CD8B, SIGLEC10, CCR6, CD8A, TGFBI, CD69, IDO1
